Paper: PMC9450392
Source: Rummagene, which extracts columns of genes from supplementary tables. Genes are given as human symbols even where the study used another organism, and not in the table's order.

Column: 13059_2022_2752_MOESM5_ESM.xlsx-muscle_filtered-gene_information; 13059_2022_2752_MOESM5_ESM.xlsx-muscle_filtered-pre-HD_vs_control; 13059_2022_2752_MOESM5_ESM.xlsx-muscle_filtered-early-HD_vs_control; 13059_2022_2752_MOESM5_ESM.xlsx-muscle_filtered-early-HD_vs_pre-HD; 13059_2022_2752_MOESM5_ESM.xlsx-muscle_filtered-Group
Caption: next analyzed the transcriptome of adipose and muscle tissue from the biopsies. We generated **5**  Additional file 5. RNAseq muscle analysis file; DESeq2 analysis results
Genes (32): ADGRG2 AHRR AMY1B ARHGEF38 CLDN1 CNTN6 CNTNAP3C EIF4ENIF1 MET MLYCD MMP3 MPZ NRXN1 OTUD7B PARM1 PAX6 PDK4 PEX11G PHLPP1 PNMT PPTC7 RAD9B REPS1 SAA1 SSC4D TBC1D3D TM2D3 TMEM39A UBASH3B VMO1 ZC2HC1A ZFAND2B

Column: 13059_2022_2752_MOESM5_ESM.xlsx-muscle_filtered-Unnamed_1
Caption: next analyzed the transcriptome of adipose and muscle tissue from the biopsies. We generated **5**  Additional file 5. RNAseq muscle analysis file; DESeq2 analysis results
Genes (31): ADGRG2 AHRR AMY1B ARHGEF38 CLDN1 CNTN6 EIF4ENIF1 MET MLYCD MMP3 MPZ NRXN1 OTUD7B PARM1 PAX6 PDK4 PEX11G PHLPP1 PNMT PPTC7 RAD9B REPS1 SAA1 SSC4D TBC1D3D TM2D3 TMEM39A UBASH3B VMO1 ZC2HC1A ZFAND2B

Column: 13059_2022_2752_MOESM4_ESM.xlsx-adipose_filtered-gene_information; 13059_2022_2752_MOESM4_ESM.xlsx-adipose_filtered-pre-HD_vs_control; 13059_2022_2752_MOESM4_ESM.xlsx-adipose_filtered-early-HD_vs_control; 13059_2022_2752_MOESM4_ESM.xlsx-adipose_filtered-early-HD_vs_pre-HD; 13059_2022_2752_MOESM4_ESM.xlsx-adipose_filtered-Group
Caption: the biopsies. We generated 50 bp long, paired-end reads with a depth of approximately 1**4**  Additional file 4. RNAseq adipose analysis file; DESeq2 analysis results
Genes (44): ABRA AFF1 ALKBH6 C7 CA3 CCDC144A CDK3 CFAP90 CYP1A1 DENND6B EPC2 FSTL3 GABRA2 GPR158 IP6K3 KIF1C LOC102723713 MAP3K15 MORN4 MTA1 MYEF2 MYOZ2 NPLOC4 PALM PCDH11Y PDE3A PEX26 PHETA1 PPP1R3F PSMD4 PTPN21 PTPRT RNF17 RP1 RPH3A STC1 TAF4B TBC1D3D TNIP2 UBE2I XXYLT1 ZCCHC2 ZNF653 ZNF738

Column: 13059_2022_2752_MOESM4_ESM.xlsx-adipose_filtered-Unnamed_1
Caption: the biopsies. We generated 50 bp long, paired-end reads with a depth of approximately 1**4**  Additional file 4. RNAseq adipose analysis file; DESeq2 analysis results
Genes (44): ABRA AFF1 ALKBH6 C7 CA3 CCDC144A CDK3 CFAP90 CYP1A1 DENND6B EPC2 FSTL3 GABRA2 GPR158 IP6K3 KIF1C MAP3K15 MORN4 MTA1 MYEF2 MYOZ2 NPEPL1 NPLOC4 PALM PCDH11Y PDE3A PEX26 PHETA1 PPP1R3F PSMD4 PTPN21 PTPRT RNF17 RP1 RPH3A STC1 TAF4B TBC1D3D TNIP2 UBE2I XXYLT1 ZCCHC2 ZNF653 ZNF738

Column: 13059_2022_2752_MOESM7_ESM.xlsx-fibroblasts_filtered-gene_information; 13059_2022_2752_MOESM7_ESM.xlsx-fibroblasts_filtered-Unnamed_1; 13059_2022_2752_MOESM7_ESM.xlsx-fibroblasts_filtered-pre-HD_vs_control; 13059_2022_2752_MOESM7_ESM.xlsx-fibroblasts_filtered-early-HD_vs_control; 13059_2022_2752_MOESM7_ESM.xlsx-fibroblasts_filtered-early-HD_vs_pre-HD; and 1 more
Caption: gender, BMI and the CAG allele sizes are shown above the expression matrix. A **7**  Additional file 7. RNAseq fibroblasts analysis file; DESeq2 analysis results
Genes (14): AHDC1 ALG13 ALPK3 APBB3 CXXC5 FGD1 FHOD1 GRIN2A GRK4 LATS2 NR2F2 RAD1 SOCS2 TBC1D3D
